Gene lists read by software from the paper's tables and supplementary files (Rummagene). Names were converted to human gene symbols, whatever the organism studied; row order is not kept.

Genes (14): CDO1 DRD4 ENPP2 FABP5 KCNA3 NTMT1 RAI1 SNX32 TAFA2 ZNF132 ZNF175 ZNF345 ZNF43 ZSCAN31
Column: 12920_2022_Article_1192.nxml--Gene
Caption: each block among TUM, ADJ, and DIS by multiple paired-t test. A total of **3**  The top 15 hypermethylated genes in field cancerizationZSCAN31ZNF345DRD4RAI1ZNF132ZNF175ZNF43SNX32FAM19A2HIST1H2BEFABP5NTMT1ENPP2KCNA3CDO1

Genes (71): ALX4 ASCL1 BARHL2 DMRTA2 FEZF2 FOXF1 FOXL2 FOXP2 GATA3 GATA5 HOXA13 HOXA7 HOXB6 IRF4 IRF8 IRX4 ISL1 LHX2 LHX4 LHX5 MSC NEUROG3 NKX2-2 OTX2 PAX3 PAX5 PAX6 PAX7 PHOX2B POU3F3 PRRX1 RFX4 SALL1 SALL3 SCRT2 SIM1 SKOR1 SOX1 SOX11 SOX14 SOX17 SOX30 SOX9 TBX20 TBX4 TBX5 TCF24 TLX1 TLX3 TWIST1 VSX1 WT1 ZFP28 ZIC4 ZNF132 ZNF154 ZNF175 ZNF331 ZNF345 ZNF347 ZNF415 ZNF43 ZNF569 ZNF570 ZNF582 ZNF665 ZNF790 ZNF83 ZNF85 ZSCAN23 ZSCAN31
Column: 12920_2022_1192_MOESM6_ESM.xlsx-genes-Gene
Caption: Additional file 6. Table S3: List of 72 transcription factor genes the field cancerization-specific differentially methylated regions spanned and significantly enriched GO terms

Paper: PMC8939144
